Paper: PMC12272128
Gene lists read by software from the paper's tables and supplementary files (Rummagene). Names were converted to human gene symbols, whatever the organism studied; row order is not kept.

Column: main.nxml-Table_2-Gene
Genes (7): CAT, GAPDH, GSR, GSS, HMOX1, SOD1, SOD2
